Paper: PMC3351457
Gene lists read by software from the paper's tables and supplementary files (Rummagene). Names were converted to human gene symbols, whatever the organism studied; row order is not kept.

Column: pone.0037169.s005.docx-0-Gene
Caption: Ingenuity pathway analysis, although TNFSF10 was substantially increased when cells were treated with siADAMTS7 (**Table S1**)  Expression ratios for pro- and anti-apoptotic genes in A549 cells treated with siRNA for protease gene targetsa,b. aGene expression in A549 cells treated with 50 nM of the appropriate siRNA was compared to cells treated with 50 nM of siNEG. The experiment was performed as described in Figure 4. bGene expression was normalized to GAPDH. *p<0.05.(DOCX)  Click here for additional data file
Genes (83): TNFRSF9 CASP4 TNFSF10 BAG1 APAF1 CASP8 BAG3 CASP10 TRADD CIDEB BCL2L11 TNFRSF1A TNFRSF10B BAK1 CD70 FAS LTBR CASP1 TNFRSF10A CRADD CASP5 FASLG RIPK2 DAPK1 BCL2L10 BIRC3 BNIP3 BFAR BID CD27 HRK TRAF2 TP73 DFFA NOL3 NAIP XIAP BCL2L1 TNFRSF25 TRAF4 BIRC6 TNF CASP3 AKT1 CD40LG BCL2 BAD LTA TRAF3 NOD1 CARD6 FADD CD40 BNIP3L BCLAF1 CIDEA GADD45A CASP14 TNFRSF11B CASP7 BNIP2 BRAF TNFRSF21 BIRC2 CASP2 BNIP1 CFLAR MCL1 BCL2L2 BAG4 CASP6 BIK BCL2A1 BCL10 BAX TP53BP2 PYCARD ABL1 TNFSF8 TP53 IGF1R CASP9 CARD8

Column: pone.0037169.pdf-0-Gene
Genes (5): ADAMTS7 CPE MST1 PRSS12 DPP3
